Source: Rummagene, which extracts columns of genes from supplementary tables. Genes are given as human symbols even where the study used another organism, and not in the table's order.

Genes (71): ABCB1 ABCC1 ABCC2 ALDH1A1 ANGPT2 APOC1 APOC3 APOE BAX BCL2 CARD16 CASP1 CSF2 CST3 CTLA4 CXCL10 CXCL8 CYP24A1 CYP27B1 CYP2B6 CYP2D6 CYP2E1 CYP2R1 CYP3A4 CYP3A43 CYP3A5 CYP3A7 DNAAF9 EGFR EIF2AK2 FTO HLA-A HLA-B HLA-C IFIT1 IFNA2 IFNAR1 IFNAR2 IFNG IFNL3 IFNL4 IL18 IL21R IL6 IMPDH1 ITPA KAT2A KLRK1 KRAS KRT18 MICB MMP1 NPSR1 OAS1 OASL RORC SLC28A2 SLC29A1 SLC6A4 SOCS3 TGFB1 TLR4 TOMM40 TP53 TUT7 UGT1A1 UGT1A3 UGT1A7 VDR VIP VWF
Column: medi-104-e44319-s001.docx-0-Gene

Genes (68): ABCB1 ABCC1 ABCC2 ALDH1A1 ANGPT2 APOC1 APOC3 APOE BAX BCL2 CARD16 CASP1 CSF2 CST3 CTLA4 CXCL10 CXCL8 CYP24A1 CYP27B1 CYP2B6 CYP2D6 CYP2E1 CYP2R1 CYP3A4 CYP3A43 CYP3A5 CYP3A7 DNAAF9 EGFR EIF2AK2 FTO HLA-A HLA-B HLA-C IFIT1 IFNA2 IFNAR1 IFNAR2 IFNG IFNL3 IL18 IL21R IL6 IMPDH1 ITPA KAT2A KLRK1 KRAS KRT18 MICB MMP1 OAS1 OASL RORC SLC28A2 SLC29A1 SOCS3 TGFB1 TLR4 TOMM40 TP53 TUT7 UGT1A1 UGT1A3 UGT1A7 VDR VIP VWF
Column: medi-104-e44319-s002.xls-Outcome_Variable_HbA1C-Unnamed_2

Genes (69): ABCB1 ABCC1 ABCC2 ALDH1A1 ANGPT2 APOC1 APOC3 APOE BAX BCL2 CARD16 CASP1 CSF2 CST3 CTLA4 CXCL10 CXCL8 CYP24A1 CYP27B1 CYP2B6 CYP2D6 CYP2E1 CYP2R1 CYP3A4 CYP3A43 CYP3A5 CYP3A7 DNAAF9 EGFR EIF2AK2 FTO HLA-A HLA-B HLA-C IFIT1 IFNA2 IFNAR1 IFNAR2 IFNG IFNL3 IL18 IL21R IL6 IMPDH1 ITPA KAT2A KLRK1 KRAS KRT18 MICB MMP1 OAS1 OASL RORC SLC28A2 SLC29A1 SLC6A4 SOCS3 TGFB1 TLR4 TOMM40 TP53 TUT7 UGT1A1 UGT1A3 UGT1A7 VDR VIP VWF
Column: medi-104-e44319-s002.xls-Outcome_Variable_T2DM-Unnamed_2

Genes (67): ABCB1 ABCC1 ABCC2 ALDH1A1 ANGPT2 APOC1 APOC3 APOE BAX BCL2 CARD16 CASP1 CSF2 CST3 CTLA4 CXCL10 CXCL8 CYP24A1 CYP27B1 CYP2B6 CYP2D6 CYP2E1 CYP2R1 CYP3A4 CYP3A43 CYP3A5 CYP3A7 DNAAF9 EGFR EIF2AK2 FTO HLA-A HLA-B HLA-C IFIT1 IFNAR1 IFNAR2 IFNG IFNL3 IL18 IL21R IL6 IMPDH1 ITPA KAT2A KLRK1 KRAS KRT18 MICB MMP1 OAS1 OASL RORC SLC28A2 SLC29A1 SOCS3 TGFB1 TLR4 TOMM40 TP53 TUT7 UGT1A1 UGT1A3 UGT1A7 VDR VIP VWF
Column: medi-104-e44319-s002.xls-Outcome_Variable_Fasting_Glu-Unnamed_2

Paper: PMC12582676
